Gene lists read by software from the paper's tables and supplementary files (Rummagene). Names were converted to human gene symbols, whatever the organism studied; row order is not kept.

Genes (2058): A2M A4GALT AAK1 AAMP ABCA8 ABCA9 ABCC9 ABI2 ABI3 ABI3BP ABRACL ACAP1 ACE2 ACO2 ACSL3 ACTA1 ACTA2 ACTB ACTC1 ACTG1 ACTL6A ACTN1 ACTR10 ACTR2 ACTR3 ACVRL1 ADAM17 ADAMTS1 ADAMTS4 ADAMTS9 ADAMTSL3 ADAP2 ADCY3 ADCY5 ADCY6 ADD1 ADGRD1 ADGRE5 ADGRF5 ADH1B ADH5 ADIRF ADISSP ADORA2B ADRA2B AFAP1L2 AGAP2 AGT AGTRAP AHCYL1 AHI1 AHNAK AIF1 AIFM2 AIG1 AIMP2 AKAP12 AKAP13 AKIRIN2 AKNA AKR1C1 AKT3 ALDH1A1 ALDH2 ALDH9A1 ALDOA ALKBH2 ALOX5AP AMD1 AMOTL1 ANAPC16 ANG ANGPT2 ANGPTL1 ANKRD10 ANKRD28 ANKRD35 ANKRD44 ANO1 ANP32A ANXA1 ANXA5 ANXA7 AOC3 AP1S2 AP2M1 AP2S1 AP3M2 APBB1IP APBB2 APLP2 APMAP APOBEC3C APOBEC3G APOD APOLD1 APP APRT AREG ARF4 ARF6 ARGLU1 ARHGAP10 ARHGAP12 ARHGAP15 ARHGAP18 ARHGAP29 ARHGAP30 ARHGAP42 ARHGAP45 ARHGAP6 ARHGDIB ARHGEF1 ARHGEF12 ARHGEF17 ARHGEF25 ARHGEF28 ARHGEF40 ARHGEF7 ARID5B ARL13B ARL2 ARL3 ARL4A ARL4C ARL5A ARL6IP5 ARPC1A ARPC1B ARPC2 ARPC3 ARPC4 ARPC5L ARRB2 ARRDC3 ASAH1 ASAP2 ASH1L ASPH ASPN ATE1 ATF3 ATF6 ATM ATN1 ATP1A2 ATP1B2 ATP2B1 ATP5F1B ATP5F1D ATP5F1E ATP5IF1 ATP5MC2 ATP5MC3 ATP5MF ATP5MG ATP6AP2 ATP6V0A1 ATP6V1F ATP6V1G1 ATRAID ATXN2L AVPR1A AXL AZI2 B2M B4GAT1 BAG2 BAG6 BAX BAZ1A BAZ1B BBIP1 BBLN BBX BCAM BCAP29 BCAR3 BCAS2 BCAS3 BCL2A1 BCL3 BCL6 BEX3 BGN BHLHE40 BICC1 BID BIN2 BIRC3 BLCAP BLTP1 BLVRB BMI1 BMP1 BMP4 BMP5 BMPR2 BNIP3L BOC BRD3 BRIX1 BRWD1 BSG BST1 BST2 BTBD3 BTBD7 BTG1 BTG3 BTN3A2 BUB3 BUD31 C11orf96 C12orf57 C12orf75 C17orf58 C1QA C1QB C1QBP C1QC C1QTNF1 C1R C1S C1orf162 C1orf21 C1orf54 C1orf56 C2orf69 C3 C3orf70 C5AR1 C6orf89 C7 C8orf33 C9orf78 CACNA1C CACNA2D1 CACYBP CALCOCO2 CALD1 CALHM2 CALU CAMK1 CAMK2D CAMK2N1 CAP1 CAPZA1 CAPZA2 CARD16 CARD8 CASP1 CASP4 CASP8 CAV1 CAV2 CAVIN1 CAVIN2 CAVIN3 CBFA2T3 CBR1 CBX3 CBX5 CBX7 CBY1 CCDC102B CCDC47 CCDC69 CCDC74A CCDC80 CCDC85B CCDC92 CCL11 CCL2 CCL3 CCL3L3 CCL4 CCL4L2 CCL5 CCN1 CCN2 CCND1 CCND3 CCNH CCR10 CCT5 CCT7 CCT8 CD14 CD151 CD163 CD164 CD2 CD247 CD248 CD36 CD37 CD38 CD3D CD3E CD3G CD40 CD44 CD47 CD48 CD52 CD53 CD55 CD59 CD63 CD68 CD69 CD7 CD74 CD83 CD84 CD8A CD9 CD93 CD99 CDC123 CDC42BPA CDC42BPB CDC42EP1 CDC42EP2 CDC42EP3 CDC42EP4 CDC42SE1 CDC42SE2 CDC50A CDH11 CDH19 CDH6 CDIPT CDK2AP2 CDK4 CDKN1A CEBPD CECR2 CELF2 CEMIP2 CENPV CES1 CFAP298 CFAP97 CFD CFH CFL1 CHCHD10 CHCHD7 CHD9 CHMP1B CHMP2A CHMP5 CHORDC1 CHPF CHRD CHRDL2 CHST12 CHSY1 CIAO2A CIB1 CITED2 CKLF CKM CKS2 CLDN5 CLEC10A CLEC11A CLEC14A CLEC2B CLEC2D CLIC3 CLIC4 CLK1 CLMN CLN5 CLNS1A CLU CMC1 CMPK1 CMYA5 CNBP CNN2 CNN3 CNOT12 CNOT6L COBLL1 COL12A1 COL15A1 COL18A1 COL1A2 COL27A1 COL3A1 COL4A1 COL4A2 COL5A2 COL5A3 COL6A1 COL6A2 COL6A3 COL8A1 COLEC11 COLGALT2 COMMD6 COMT COPRS CORO1A COTL1 COX4I1 COX4I2 COX5A COX5B COX6A1 COX6A2 COX7C COXFA4 COXFA4L2 CPE CPM CPQ CRELD1 CREM CRIM1 CRIP1 CRIP2 CRISPLD2 CRK CRLF1 CSAD CSF1 CSK CSNK1A1 CSNK1E CSRP2 CSRP3 CST3 CST7 CSTB CTBP2 CTDSPL2 CTSA CTSB CTSD CTSF CTSH CTSL CTSO CTSS CTSW CTSZ CTTN CUL1 CUTA CXCL12 CXCL2 CXCL3 CXCL8 CXCR4 CYB5B CYB5R3 CYBA CYBB CYBC1 CYBRD1 CYC1 CYCS CYGB CYLD CYP1B1 CYP27A1 CYP4X1 CYRIB CYSLTR2 CYSTM1 CYTH1 CYTH3 CYTIP CZIB DAAM2 DAG1 DARS1 DAZAP2 DCBLD1 DCBLD2 DCN DCTD DCTN2 DCXR DDIT4 DDR2 DDX17 DDX21 DENND2A DENND2B DENND5A DES DEXI DGKH DGKZ DHPS DHRS4L2 DHX15 DHX33 DIAPH1 DIAPH2 DIO2 DIP2A DKK3 DLC1 DMD DMTF1 DNAJA1 DNAJB1 DNAJB6 DNAJC10 DNAJC27 DNAJC3 DOCK6 DOCK8 DOK2 DPT DPYSL2 DRAP1 DST DSTN DTWD1 DTX3 DUSP1 DUSP2 DUSP23 DUSP6 DUT DYNC1H1 DYNC1I2 DYNC1LI2 DYNC2I1 EBF1 EBF2 ECHDC2 ECM1 ECM2 ECRG4 ECSCR EDNRA EDNRB EEA1 EEF1A1 EEF1B2 EEF1D EFEMP1 EFEMP2 EFHD1 EFHD2 EGFL7 EGFLAM EGFR EGLN1 EGR1 EGR2 EGR3 EHD2 EI24 EID1 EIF1AY EIF2B3 EIF2S1 EIF3E EIF3F EIF3G EIF3H EIF3I EIF4A1 EIF4B EIF4E EIF4E2 EIF5 ELF1 ELF2 ELMOD3 ELOVL2 EMB EMC2 EMC4 EMC7 EMILIN1 EMP1 EMP2 EMP3 ENC1 ENDOD1 ENPEP ENPP1 EPAS1 EPB41L1 EPB41L2 EPHA3 EPHX1 EPM2AIP1 EPN2 EPS8 EPSTI1 ERICH1 ERLEC1 ERP29 ERRFI1 ESAM ESD ESF1 ETS1 EVA1B EVI2A EVI2B EVL EXOC1 EXT1 EXTL2 F10 F13A1 F2R FABP3 FABP4 FADS1 FADS3 FAIM2 FAM107B FAM110B FAM111A FAM114A1 FAM13C FAM162A FAM162B FAM177A1 FAM234A FAM241A FAM3C FAM43A FAM76A FARP1 FAT1 FAU FBL FBLIM1 FBLN1 FBLN2 FBLN5 FBN1 FBXL3 FBXO9 FCER1G FCGR2A FCGR2B FCGR3A FCGRT FERMT2 FERMT3 FEZ2 FGD4 FGF1 FGF7 FGFBP2 FGFR1 FGL2 FHL1 FHL3 FIGN FILIP1 FILIP1L FIS1 FKBP10 FKBP11 FKBP1A FKBP2 FKBP5 FKBP7 FLI1 FLOT1 FLT1 FMNL1 FMO2 FN1 FNBP1 FNBP1L FNDC3B FNIP1 FOLR2 FOS FOSB FOXC2 FOXK1 FOXO3 FOXS1 FRA10AC1 FRMD3 FRMD4A FRMD4B FRZB FSTL1 FTH1 FTL FXYD5 FXYD6 FYB1 FYN FZD4 GABARAPL2 GABPB1 GAS6 GAS7 GATM GBE1 GFPT2 GGT5 GGTA1 GIMAP1 GIMAP4 GIMAP7 GINM1 GJA4 GJC1 GLIPR1 GLIPR2 GLRX GLRX5 GLT8D2 GLUD1 GLUL GMFG GNA11 GNAI1 GNAI2 GNB4 GNG11 GNG12 GNG2 GNG5 GNL3 GNLY GNPTAB GOLIM4 GOLT1B GOPC GPAA1 GPAT2 GPATCH4 GPBP1 GPER1 GPI GPR171 GPR183 GPR4 GPR65 GPRC5A GPRC5C GPSM3 GPX1 GPX3 GRB2 GRHPR GRINA GRK5 GSDMD GSK3B GSN GSTM3 GSTM4 GSTP1 GTF3A GUCY1A1 GUCY1A2 GUCY1B1 GUK1 GULP1 GYPC GZMA GZMB GZMH GZMK GZMM H1-0 H2AJ H2AZ1 H2AZ2 H3-3B HAS2 HCLS1 HCST HDAC2 HELZ HERPUD1 HERPUD2 HES1 HES4 HEYL HGF HIC1 HIF1A HIGD1B HIKESHI HINT1 HIPK2 HIPK3 HLA-A HLA-B HLA-C HLA-DMA HLA-DMB HLA-DPA1 HLA-DPB1 HLA-DQA1 HLA-DQA2 HLA-DQB1 HLA-DRA HLA-DRB1 HLA-E HLA-F HLX HMGB2 HMGN1 HNMT HNRNPA1 HNRNPD HNRNPF HNRNPH3 HNRNPR HOOK3 HOPX HOXB2 HPCAL1 HRC HS3ST3B1 HSD17B12 HSP90B1 HSPA12A HSPA13 HSPA5 HSPA8 HSPA9 HSPB1 HSPB2 HSPH1 HTRA3 IAH1 ICAM2 ICAM3 ICMT ICOSLG ID1 ID2 ID3 IDH2 IDH3G IER3 IER5 IER5L IFI27 IFI30 IFI44L IFIT5 IFITM1 IFITM3 IFNG IFRD1 IFT38 IFT57 IFT74 IGBP1 IGF2 IGF2R IGFBP2 IGFBP4 IGFBP5 IGFBP6 IGFBP7 IKZF1 IKZF3 IL10RA IL1B IL1R1 IL2RG IL32 IL6ST IL7R ILK IMMP2L IMPA2 IMPDH2 INAFM1 INF2 INKA2 INPP5D INSIG1 IQGAP1 IQGAP2 IRAG1 IRF1 IRF2BPL ISG15 ISG20 ISOC2 ISYNA1 ITFG1 ITGA1 ITGA4 ITGA7 ITGB1 ITGB2 ITGBL1 ITIH5 ITM2A ITM2B ITM2C ITPA ITPR1 ITPRIPL2 ITSN1 IVNS1ABP JADE1 JAG1 JAM3 JMJD1C JOSD1 JPT1 JUN JUNB JUND KANK1 KANK2 KCNAB1 KCNE4 KCNJ8 KCTD12 KDELR1 KDELR3 KDM5B KHDRBS1 KHDRBS3 KIAA0040 KIF5B KIFAP3 KIRREL1 KLF10 KLF2 KLF3 KLF4 KLF6 KLF7 KLF9 KLHDC8B KLHL23 KLHL42 KLRB1 KLRD1 KLRG1 KMT2A KRT10 KTN1 LAMA2 LAMA4 LAMB1 LAMB2 LAMC1 LAMP1 LAMP2 LAMTOR5 LAPTM4A LAPTM4B LAPTM5 LARP6 LATS2 LCK LCP1 LCP2 LDHA LDLR LEPROT LEPROTL1 LGALS1 LGALS3 LGALS3BP LGI4 LGMN LHFPL6 LIMA1 LIMD2 LIMS1 LIN7A LIPA LITAF LMAN1 LMAN2 LMNA LMO4 LMOD1 LONP2 LPAR6 LPCAT3 LPL LPP LRP1 LRPAP1 LRRC32 LRRFIP1 LSG1 LSM4 LSM8 LSP1 LST1 LTAP1 LTB LTBP4 LTBR LUC7L LUC7L3 LUM LY6E LY96 LYAR LYN LYRM2 LYST LYVE1 LYZ LZTS1 MAF MAFB MAGED2 MAGEH1 MAML2 MAP1A MAP1B MAP1LC3A MAP3K13 MAP3K20 MAP3K8 MAP4 MAP4K4 MAP4K5 MAP7D3 MAP9 MAPK1 MAPRE3 MAT2A MB MBP MCAM MCFD2 MCL1 MCMBP MDH2 MED21 MED7 MEDAG MEF2C MEIS2 MEOX2 MFGE8 MGAT4A MGLL MGP MGST1 MGST2 MGST3 MID1IP1 MIDN MIEN1 MIF MIGA1 MIMS2 MKLN1 MLF2 MLH3 MMP2 MNDA MOB1A MOB2 MOCS1 MOK MON2 MORF4L1 MORF4L2 MPDZ MPZL1 MRC2 MRFAP1 MRGPRF MRPL12 MRPL15 MRPL24 MRPL28 MRPL32 MRPL35 MS4A4A MS4A6A MS4A7 MSC MSRB3 MT-ATP6 MT-ND1 MT-ND2 MT-ND3 MT-ND4 MT-ND6 MT1A MT1M MT1X MT2A MTCH1 MTCL2 MTHFD2 MTHFR MTPAP MTSS1 MTUS1 MTX3 MXI1 MXRA7 MYADM MYC MYDGF MYH9 MYL12A MYL2 MYL3 MYL9 MYLK MYO1B MYO1C MYO1F MYO1G MYO6 MYO9A NAB1 NABP1 NACA NAPG NBEAL1 NBL1 NCBP2 NCK2 NCKAP1 NCKAP1L NCOA3 NCOA7 NCOR2 NDN NDRG2 NDUFA13 NDUFA5 NDUFAF3 NDUFB2 NDUFB8 NDUFB9 NDUFC2 NDUFS1 NDUFS2 NDUFS4 NDUFS7 NECAP2 NECTIN2 NEDD9 NEGR1 NENF NES NEURL1B NFASC NFAT5 NFE2L1 NFIA NFIB NFIC NFKBIA NFKBID NFKBIZ NGF NGFR NGRN NHERF1 NHERF2 NICOL1 NID1 NID2 NKG7 NMD3 NME3 NMI NNMT NOL7 NOLC1 NOP16 NOP53 NOTCH3 NOVA1 NPC2 NPEPPS NPPC NPTN NR1H3 NR2F2 NR4A1 NR4A2 NREP NRIP1 NRP1 NT5C NT5C3B NTN4 NUCKS1 NUDT4 NUDT9 NUMBL NUPR1 NXT1 OAF OAZ1 OAZ2 OCIAD1 OCIAD2 ODF2L ODR4 OFD1 OLFML1 OS9 OSBPL1A OSMR OST4 OSTF1 P2RY14 P4HA1 P4HA2 P4HB PABPC1 PACSIN2 PACSIN3 PAICS PAK1IP1 PAMR1 PARD3 PARK7 PARP8 PARVA PAWR PAXX PBX1 PCDH17 PCDH18 PCDH9 PCOLCE PCOLCE2 PCYOX1 PDCD4 PDCD5 PDE10A PDE1A PDE1C PDE4B PDE4C PDE5A PDE7B PDE8A PDGFA PDGFRA PDGFRB PDHB PDLIM1 PDLIM2 PDLIM3 PDLIM7 PDZD2 PDZD8 PEAR1 PEBP1 PELO PER2 PFDN5 PFDN6 PFN1 PFN2 PGAM1 PGF PGM5 PGRMC2 PHAX PHF1 PHIP PHLDA1 PHLDB1 PHLDB2 PHPT1 PIBF1 PIGH PIGT PIK3IP1 PIK3R1 PIM1 PIP4K2A PIP4P2 PIR PKIG PKM PLA2G2A PLA2G5 PLAAT4 PLAC8 PLAC9 PLAU PLAUR PLCB4 PLCE1 PLEK PLEKHA4 PLEKHA5 PLIN2 PLN PLOD1 PLPP3 PLPPR2 PLS3 PLSCR4 PLXDC1 PMAIP1 PMEPA1 PMP22 PNISR PNMA1 PNO1 POGZ POLR2B POLR2F POLR2L POLR3GL POMP POR PPDPF PPFIBP1 PPIL4 PPM1K PPP1CA PPP1CC PPP1R12A PPP1R14A PPP1R15A PPP1R18 PPP2CB PPP2R1A PPP2R5C PPP2R5E PPP4R2 PPT1 PRCP PRDM1 PRDX1 PRDX2 PRDX3 PRDX4 PRDX5 PRELID1 PRELP PREX2 PRF1 PRKAR1A PRKAR2A PRKCH PRKDC PRKG1 PRMT1 PRMT2 PROCR PROS1 PRPF38B PRR13 PRRX1 PRXL2A PSIP1 PSMA1 PSMB1 PSMB10 PSMB4 PSMB5 PSMB8 PSMB9 PSMC2 PSMD1 PSMD11 PSMD2 PSMD7 PSMD8 PSME1 PSME2 PTEN PTGDS PTGER4 PTGES2 PTGFRN PTGIR PTGIS PTGR1 PTH1R PTK2 PTMA PTMS PTN PTPN13 PTPN18 PTPN2 PTPN4 PTPN6 PTPN7 PTPN9 PTPRA PTPRC PTPRE PTPRG PTPRK PTTG1IP PUF60 PXN PYCARD PYHIN1 PYURF QKI RAB1A RAB27A RAB2A RAB34 RAB3GAP1 RAB5IF RAB6B RAC2 RACK1 RAMP2 RAMP3 RAN RAP1A RAP1B RAP2B RAPGEF5 RAPH1 RARA RARRES1 RARRES2 RASAL2 RASD1 RASL12 RASSF5 RASSF8 RBFOX2 RBL2 RBM12B RBM3 RBM6 RBM8A RBMS1 RBMS3 RBP7 RBPMS RCAN1 RCAN2 RCN1 RDH14 REEP3 REL REM1 RERG RESF1 REV3L RFTN1 RGCC RGL3 RGMA RGS1 RGS10 RGS16 RGS19 RGS2 RGS5 RHOB RHOBTB3 RHOC RHOG RHOH RHOJ RHOQ RIF1 RILPL2 RIPOR2 RIPOR3 RNASE1 RNASE4 RNASE6 RNASEH2C RNASET2 RND3 RNF125 RNF130 RNF149 RNF152 RNF166 RNF167 RNF180 RNF19A RNF213 RNF24 RNH1 RO60 ROBO1 ROCK2 RORA RPA2 RPF1 RPF2 RPL10 RPL10A RPL11 RPL12 RPL13 RPL13A RPL14 RPL15 RPL17 RPL18 RPL18A RPL19 RPL21 RPL22 RPL23 RPL23A RPL26 RPL27 RPL27A RPL28 RPL29 RPL3 RPL30 RPL31 RPL32 RPL34 RPL35 RPL35A RPL36 RPL36A RPL36AL RPL37 RPL37A RPL38 RPL39 RPL4 RPL41 RPL5 RPL6 RPL7 RPL7A RPL7L1 RPL8 RPL9 RPLP0 RPLP1 RPLP2 RPN1 RPN2 RPS10 RPS11 RPS12 RPS13 RPS14 RPS15 RPS15A RPS16 RPS17 RPS18 RPS19 RPS2 RPS20 RPS21 RPS23 RPS24 RPS25 RPS27 RPS27A RPS28 RPS29 RPS3 RPS3A RPS4X RPS4Y1 RPS5 RPS6 RPS6KA3 RPS7 RPS8 RPS9 RPSA RRAGA RRAS RRBP1 RSRP1 RSU1 RTL8A RTL8C RTN4 RUFY3 RUNX1T1 RUNX3 S100A1 S100A10 S100A13 S100A16 S100A4 S100A6 S100A8 S100A9 S1PR2 S1PR3 SAMD3 SAMD8 SAMD9 SAMD9L SAMHD1 SAMSN1 SARAF SASH1 SAT1 SBDS SCAMP2 SCARA5 SCARB2 SCCPDH SCFD1 SCML1 SCN4B SCN7A SCOC SCP2 SCPEP1 SCYL1 SDAD1 SDC2 SDCBP SDF4 SDHA SDHD SEC22C SEC24D SEC31A SEC63 SELENBP1 SELENOF SELENOK SELENOM SELENOP SELENOS SELPLG SEMA5A SENP6 SEPTIN1 SEPTIN10 SEPTIN11 SEPTIN4 SEPTIN6 SEPTIN7 SEPTIN8 SERF2 SERINC3 SERPINB6 SERPINB9 SERPINE1 SERPINE2 SERPINF1 SERPING1 SERPINH1 SERPINI1 SERTAD1 SETBP1 SETD5 SETD7 SF3B2 SGCA SGCB SGCE SGK1 SH2D1A SH3BGRL3 SH3BP5 SH3RF1 SHISA3 SHKBP1 SHPRH SIAH2 SIGIRR SIVA1 SKAP1 SKAP2 SLA SLC12A2 SLC12A4 SLC16A12 SLC20A1 SLC25A11 SLC25A3 SLC25A36 SLC25A37 SLC25A5 SLC25A6 SLC26A2 SLC29A1 SLC2A3 SLC2A4 SLC35B2 SLC38A1 SLC39A1 SLC39A7 SLC43A3 SLC48A1 SLFN5 SLIT2 SLK SMAP2 SMARCA1 SMARCA2 SMARCB1 SMC3 SMC5 SMC6 SMCHD1 SMG1 SMIM15 SMIM3 SMIM7 SMOC2 SMTN SNAI2 SNAP23 SNCG SNRPD2 SNX6 SNX9 SOCS1 SOCS3 SOCS5 SOD1 SOD3 SORBS3 SOX4 SOX7 SOX9 SP110 SPAG9 SPARC SPARCL1 SPART SPATS2L SPECC1 SPEN SPI1 SPN SPOCK2 SPON2 SPRED1 SPRY1 SPRY2 SPRY4 SPTBN1 SPTSSA SRD5A3 SREBF1 SREK1 SRGN SRI SRM SRPRA SRPX SRRM2 SRSF10 SRSF3 SS18L2 SSB SSBP2 SSPN SSTR2 ST3GAL5 STAG1 STARD13 STAT3 STEAP4 STK10 STK17A STK17B STK3 STK4 STMN1 STX12 STX7 SUB1 SUCLA2 SUCLG1 SUN2 SVIP SYDE1 SYNE1 SYNE2 SYNGR2 SYNPO2 SYPL1 SYTL3 TACC1 TAGAP TAGLN TALDO1 TAP1 TAPBP TASOR2 TBC1D10C TBL1XR1 TBX2 TCAF1 TCAP TCEAL4 TCEAL7 TCEAL9 TCERG1 TCF15 TCF21 TCF4 TCIM TCOF1 TECR TENT5A TERF1 TESC TFDP2 TFG TFPI TGFB1 TGFB1I1 TGFB3 TGIF1 THAP7 THBS1 THBS2 THBS4 THOC2 THUMPD2 TIMM50 TIMP1 TIMP3 TINAGL1 TIPE1 TJP1 TLCD2 TLCD5 TLE1 TLE2 TLE5 TLN1 TM4SF1 TMA7 TMBIM4 TMED3 TMEM109 TMEM120A TMEM14B TMEM14C TMEM160 TMEM165 TMEM167A TMEM176A TMEM176B TMEM204 TMEM205 TMEM219 TMEM263 TMEM273 TMEM43 TMEM47 TMEM50A TMEM59 TMEM74B TMEM87A TMEM88 TMEM98 TMSB10 TMSB4X TMTC3 TNFAIP1 TNFAIP3 TNFAIP6 TNFAIP8 TNFRSF12A TNFRSF14 TNFRSF1A TNFRSF1B TNFRSF21 TNFSF10 TNNC1 TNNI3 TNNT2 TNNT3 TNRC6B TNS1 TNS2 TNXB TOB1 TOB2 TOMM40 TOMM7 TOPORS TOR1AIP2 TPBG TPCN1 TPI1 TPM2 TPM3 TPM4 TPP1 TPPP3 TPST2 TPT1 TRAF3IP3 TRAPPC1 TRIB1 TRIB2 TRIM44 TRIM8 TRIP10 TRIP11 TRIP6 TRIR TSC22D3 TSEN34 TSHZ2 TSPAN15 TSPAN3 TSPAN31 TSPAN4 TSPO TSPYL1 TSPYL2 TSTD1 TTYH1 TUBA1A TUBA1B TUBA4A TUBB6 TUBG1 TUSC1 TUT4 TXNIP TXNL1 TXNRD1 TYMP TYROBP U2SURP UACA UAP1 UBA2 UBA5 UBA52 UBAC2 UBALD1 UBALD2 UBB UBE2D3 UBE2E1 UBE2E2 UBE2J1 UBE2M UBL5 UBXN2A UBXN4 UCP2 UGCG UGDH UGGT2 UHMK1 UPP1 UQCRB UROD USE1 USP34 USP47 UTP23 UTRN VAMP2 VAMP5 VAMP8 VASN VCAN VCL VDAC2 VEGFD VIT VKORC1 VMA21 VMP1 VPS13D VPS37A VPS37B VPS4B VSIG4 VSIR VSTM4 VWF WAS WASF2 WASL WBP1L WDFY2 WDR1 WDR43 WIPF1 WWTR1 XAF1 XPA XRCC5 XRN2 YBX1 YBX3 YIF1A YIPF6 YPEL2 YPEL5 YWHAE YWHAG YWHAQ YWHAZ ZBED11 ZBTB10 ZBTB20 ZBTB7A ZC3H14 ZC3H7A ZC3HAV1 ZCCHC24 ZEB1 ZFAND5 ZFHX3 ZFP36L1 ZFP36L2 ZFR ZHX1 ZKSCAN1 ZNF22 ZNF302 ZNF322 ZNF331 ZNF37A ZNF385A ZNF385D ZNF503 ZNF532 ZNF580 ZNF593 ZNF641 ZNF704 ZNF891 ZRANB2 ZSCAN18 ZYG11B
Column: 12967_2023_4224_MOESM1_ESM.xlsx-Table_S1-Table_S1_Genes_specifically_expressed_in_ACE2-ADAM17_double-positive_cells_relative_to_other_cells
Caption: To clarify the genes specifically expressed in ACE2+-ADAM**1**  Additional file 1: Raw Data. This file contains the raw data collected during the course of our research, which was used in the analysis presented in the paper

Genes (37): ACE2 ADAM17 ADIRF ARID5B BSDC1 C7 CALD1 CAV2 CCDC80 CDH19 CLIC4 COL1A1 COXFA4L2 CRYAB DACH1 DST EID1 FOXS1 H3-3B IGFBP7 KANK2 LGALS1 LHFPL6 MFGE8 MGP MGST1 MLH3 PLAGL1 RHOQ RIF1 SERPINI1 SPARCL1 SUCLG1 TAGLN TIMP3 TPM1 TRIB2
Column: 12967_2023_4224_MOESM1_ESM.xlsx-Table_S2-Table_S2_Genes_enriched_in_ACE2-ADAM17

Genes (37): ACE2 AQP1 ATP5MK C3 CCDC3 CDH19 CFD CHMP4B COXFA4L2 CPE CREBZF CTSL DPT EDNRA EMP1 FBLN2 FGF7 GAPDH GFPT2 HMGB1 IGFBP7 LHFPL6 MAP1B MFGE8 MGST1 MORF4L1 MYH11 NRP1 PDLIM1 PHACTR2 PLA2G2A RAD23A SELENOP SPARC SPARCL1 SSPN TNXB
Column: 12967_2023_4224_MOESM1_ESM.xlsx-Table_S3-Table_S3_Genes_enriched_in_ACE2-CTSL

Genes (41): ACE2 AGT ASPN BTF3 CD36 CD9 CFL1 COL3A1 COLEC11 COX8A CPE CTSL CYB5R3 CYGB DCN EIF3K EPS8 FABP4 GAS6 HIGD1B IFI16 ITGB1 ITM2C LMNA LRPAP1 MAGED2 MAP1B NR2F2 PPIA PRDX1 PRKAR1A PSMA7 RGS5 RPL27 RPS12 RPSA SPARC THBS4 TMBIM6 TXNIP XRCC5
Column: 12967_2023_4224_MOESM1_ESM.xlsx-Table_S4-Table_S4_Genes_associated_with_ACE2-CTSL_in_different_cell_types

Genes (2137): A2M A4GALT AAK1 AAMDC AAMP ABCA5 ABCC9 ABHD17A ABI1 ABI2 ABI3 ABL2 ABLIM1 ABRACL ABTB1 ACADVL ACAP1 ACAT1 ACO2 ACSL3 ACTA1 ACTA2 ACTC1 ACTN1 ACTN4 ACTR10 ACTR2 ACTR3 ACYP1 ADAM10 ADAM15 ADAMTS1 ADAMTS4 ADAMTS9 ADAMTSL3 ADAP2 ADCY3 ADCY5 ADCY6 ADD1 ADD3 ADGRA2 ADGRE5 ADGRG1 ADGRL4 ADH5 ADI1 ADIRF ADISSP ADRA2B ADRB2 AEBP1 AGAP2 AGT AGTRAP AHCYL1 AHNAK AIF1 AIG1 AK1 AK3 AKAP1 AKAP12 AKAP13 AKIRIN2 AKNA AKR1C3 ALDH2 ALDOA ALKBH7 ALOX5AP AMD1 ANAPC11 ANAPC13 ANAPC16 ANGPT1 ANGPT2 ANGPTL1 ANGPTL4 ANKRD1 ANKRD10 ANKRD28 ANKRD29 ANKRD44 ANO1 ANP32A ANTXR1 ANXA1 ANXA11 ANXA2 ANXA3 ANXA5 ANXA6 ANXA7 AOC3 AOPEP AP1S2 AP2A1 AP2M1 AP2S1 AP3M2 APBB1IP APBB2 APH1A APLP2 APMAP APOBEC3C APOBEC3G APOE APOL6 APOLD1 APRT AREG ARF6 ARHGAP1 ARHGAP10 ARHGAP15 ARHGAP17 ARHGAP18 ARHGAP29 ARHGAP30 ARHGAP42 ARHGAP45 ARHGAP6 ARHGEF1 ARHGEF12 ARHGEF17 ARHGEF25 ARHGEF3 ARHGEF7 ARID5A ARID5B ARL1 ARL2 ARL3 ARL4A ARL4C ARL6IP1 ARL6IP4 ARL6IP5 ARMCX1 ARPC1A ARPC1B ARPC2 ARPC3 ARPC4 ARPC5L ARRB2 ARRDC3 ASAH1 ASAP2 ASH1L ASPN ATAD1 ATF3 ATF7IP ATM ATN1 ATP1A1 ATP1A2 ATP1B2 ATP2A2 ATP2B1 ATP5F1A ATP5F1B ATP5F1C ATP5F1D ATP5F1E ATP5MC1 ATP5MC3 ATP5ME ATP5MK ATP5PB ATP5PF ATP5PO ATP6AP2 ATP6V0B ATP6V0E1 ATP6V1E1 ATP6V1F ATP6V1G1 ATPAF1 ATRAID ATXN7 AURKAIP1 AVPR1A AXL B2M B4GALT1 BAD BAG1 BANF1 BAX BAZ1A BBLN BBX BCAM BCAP29 BCAR3 BCAS3 BCL2A1 BCL6 BEX3 BGN BHLHE40 BID BIN1 BIN2 BIRC3 BLOC1S2 BLVRB BMP5 BRD3 BSDC1 BSG BST2 BTG1 BTG2 BTN3A2 BUB3 BZW1 C11orf58 C11orf96 C12orf57 C12orf75 C1QA C1QB C1QBP C1QC C1QTNF1 C1QTNF2 C1S C1orf162 C1orf54 C1orf56 C3orf70 C5AR1 C5orf15 C5orf24 C7 CAB39 CACNA1C CALCOCO1 CALCRL CALD1 CALHM2 CALM1 CALM2 CALU CAMK1 CAMK2D CAMK2G CAMK2N1 CAMTA1 CAP2 CAPZA1 CARD16 CARD8 CARMIL1 CASP1 CASP4 CASP8 CASQ2 CAST CAT CAV1 CAV2 CAVIN1 CAVIN3 CBFA2T3 CBR1 CBX3 CBX6 CBX7 CBY1 CCDC102B CCDC107 CCDC3 CCDC47 CCDC69 CCDC80 CCDC85B CCDC92 CCL2 CCL3 CCL3L3 CCL4 CCL4L2 CCL5 CCND1 CCND3 CCNH CCNI CCNL1 CCR10 CCT7 CCZ1 CD14 CD151 CD163 CD2 CD247 CD320 CD34 CD36 CD37 CD3D CD3E CD3G CD40 CD44 CD47 CD48 CD52 CD53 CD55 CD58 CD59 CD63 CD68 CD69 CD7 CD74 CD81 CD83 CD84 CD8A CD8B CD9 CD93 CD96 CDC26 CDC42 CDC42BPA CDC42EP1 CDC42EP3 CDC42EP4 CDC42SE1 CDC42SE2 CDC5L CDH11 CDH6 CDIPT CDK2AP2 CDK4 CDKN1A CDKN2C CDS2 CDV3 CEBPD CELF2 CEMIP2 CETN2 CFAP36 CFD CFDP1 CFH CFL1 CFL2 CFLAR CHCHD10 CHCHD2 CHCHD3 CHCHD7 CHD1 CHD6 CHD9 CHIC2 CHLSN CHMP2A CHMP4B CHMP5 CHRD CHST12 CHURC1 CIAO2A CIB1 CIRBP CISD1 CKB CKLF CKM CKS2 CLDN5 CLDND1 CLEC10A CLEC11A CLEC14A CLEC2B CLEC2D CLIC1 CLIC3 CLIC4 CLK1 CLMN CLTB CMC1 CMIP CMPK1 CMTM3 CMTM6 CMTM7 CNBP CNN1 CNN2 CNN3 CNOT6L CNPY3 CNST COA3 COBLL1 COL14A1 COL15A1 COL18A1 COL1A2 COL27A1 COL3A1 COL4A1 COL4A2 COL5A3 COL6A1 COL6A2 COLEC11 COMMD6 COMT COPS6 COPS7A COPS8 CORO1A COTL1 COX14 COX17 COX4I2 COX5B COX6A1 COX6A2 COX6B1 COX6C COX7A1 COX7A2 COX7B COX7C COX8A COXFA4 COXFA4L2 CPE CPED1 CPM CPNE3 CPVL CREB5 CRELD1 CREM CRIM1 CRIP1 CRIP2 CRISPLD2 CRTAP CRTC3 CRYAB CRYZL1 CSAD CSK CSNK1E CSPG4 CSRP1 CSRP2 CSRP3 CST7 CSTB CTBP2 CTNNA1 CTSA CTSB CTSC CTSD CTSF CTSH CTSL CTSS CTSW CTSZ CTTN CUEDC2 CXCL12 CXCL16 CXCL2 CXCL3 CXCL8 CXCR4 CYB5R3 CYBA CYBB CYBC1 CYC1 CYCS CYGB CYLD CYP1B1 CYRIB CYSTM1 CYTH1 CYTH2 CYTH3 CYTH4 CYTIP CZIB DAAM1 DAAM2 DAB2 DACT3 DAPK3 DARS1 DAZAP2 DCBLD1 DCK DCN DCTN2 DCTN3 DDAH2 DDIT4 DDR2 DDT DDX1 DDX21 DDX3X DEGS1 DENND2B DEPP1 DGKH DGKZ DHPS DHRS4L2 DIAPH1 DIAPH2 DIP2A DKK3 DLC1 DLD DMAC1 DMD DMPK DNAJA1 DNAJB1 DNAJB4 DNMT1 DOCK8 DOK2 DPM3 DPYSL2 DST DSTN DTWD1 DTX3 DUSP1 DUSP2 DUSP23 DUSP6 DUT DYNC1I2 DYNC2I1 DYNLL1 DYNLRB1 DYNLT3 EAPP EBF1 EBF2 EBP ECH1 ECHS1 ECI1 ECM1 ECM2 ECRG4 ECSCR EDNRA EDNRB EEF1A1 EEF1B2 EEF1D EFEMP2 EFHD1 EFHD2 EGFL7 EGFLAM EGR1 EHD2 EI24 EID1 EIF1 EIF1B EIF3K EIF4A2 EIF4A3 EIF6 ELF1 ELK3 ELOB ELOVL5 EMB EMC2 EMC4 EMC7 EMCN EMILIN1 EML4 EMP1 EMP2 EMP3 ENAH ENG ENO1 ENPEP ENPP1 EPAS1 EPB41L1 EPB41L2 EPHX1 EPN2 EPS8 EPS8L1 EPSTI1 ERBIN ERH ERICH1 ERP29 ESAM ESD ETFB ETFDH ETS1 EVA1B EVI2A EVI2B EVI5 EVL F10 F13A1 F8 FABP3 FABP4 FADS3 FAM107B FAM110B FAM111A FAM162A FAM162B FAM174C FAM177A1 FAM228B FAM229B FAM241A FAM3C FARP1 FAT1 FAU FBLIM1 FBLN1 FBLN2 FBXL3 FBXO3 FBXO32 FBXO9 FCER1G FCGR2A FCGR2B FCGR3A FCGRT FERMT2 FERMT3 FGD4 FGF1 FGFBP2 FGL2 FGR FH FHL1 FHL2 FHL3 FHL5 FIGN FILIP1 FILIP1L FIS1 FKBP11 FKBP1A FKBP2 FKBP4 FKBP5 FKBP8 FLI1 FLNA FLT1 FLYWCH2 FMC1 FMNL1 FN1 FNBP1 FNBP1L FOLR2 FOS FOSB FOSL2 FOXC2 FOXN3 FOXO3 FOXS1 FRMD3 FRMD4B FRZB FTH1 FTL FUNDC2 FXYD1 FXYD5 FXYD6 FYB1 FYN G3BP2 GABARAPL1 GABPB1 GADD45B GADD45G GADD45GIP1 GAMT GAPDH GAS6 GAS7 GASK1B GATM GBP1 GBP4 GCSH GDI1 GDI2 GEM GET1 GGT5 GGTA1 GHITM GIMAP1 GIMAP2 GIMAP4 GIMAP6 GIMAP7 GINM1 GJA4 GJC1 GLIPR1 GLIPR2 GLO1 GLRX GLRX5 GLS GLUL GMFG GNAI1 GNAI2 GNAQ GNB4 GNG12 GNG2 GNG5 GNLY GNPTAB GOLGB1 GOLIM4 GPAA1 GPAT2 GPBP1 GPI GPN3 GPR171 GPR183 GPR20 GPR65 GPRC5C GPRIN3 GPSM3 GPX1 GRB2 GRHPR GRIP2 GRK5 GRN GSN GSTM3 GSTP1 GTF3A GUCY1A1 GUCY1A2 GUCY1B1 GYPC GZMA GZMB GZMH GZMK GZMM H1-0 H1-10 H2AJ HACD1 HADHB HAPLN2 HBEGF HCFC1R1 HCLS1 HCST HDAC5 HECA HEG1 HELZ HERPUD1 HES1 HES4 HEY2 HEYL HGF HIBADH HIC1 HIF1A HIGD1A HIGD1B HINT2 HIP1 HIPK2 HLA-A HLA-B HLA-C HLA-DMA HLA-DMB HLA-DPA1 HLA-DPB1 HLA-DQA1 HLA-DQA2 HLA-DQB1 HLA-DRA HLA-DRB1 HLA-E HLA-F HLX HMGB1 HMGB2 HMGN1 HMGN2 HMGN3 HNMT HNRNPA1 HNRNPF HNRNPH2 HNRNPH3 HNRNPM HNRNPR HOPX HP1BP3 HPCAL1 HPF1 HRC HSD17B10 HSD17B11 HSD17B12 HSDL2 HSP90AA1 HSPA12A HSPA1B HSPA8 HSPA9 HSPB1 HSPB2 HSPB6 HSPB8 HSPE1 HSPG2 HSPH1 HTRA1 HYAL2 HYI IAH1 ICAM1 ICAM2 ICAM3 ID1 ID2 ID3 ID4 IDH2 IDH3B IDH3G IDI1 IER3 IER5 IFI16 IFI27 IFI30 IFI44L IFI6 IFITM3 IFNAR2 IFNG IFNGR1 IFT43 IFT57 IGF2 IGFBP2 IGFBP4 IGFBP5 IGFBP7 IKZF1 IKZF3 IL10RA IL1B IL2RG IL32 IL33 IL7R ILK IMMP2L IMPA2 INAFM1 INPP4B INPP5D INSIG1 INSR IQGAP1 IQGAP2 IRAG1 IRF1 ISCA1 ISCU ISG15 ISG20 ISOC2 ISYNA1 ITFG1 ITGA1 ITGA4 ITGA7 ITGA8 ITGB1 ITGB1BP1 ITGB2 ITIH5 ITM2A ITM2B ITM2C ITPR1 ITSN1 ITSN2 IVNS1ABP JADE1 JAG1 JAM2 JAM3 JKAMP JOSD1 JPT1 JUN JUNB JUND KANK2 KCNA5 KCNAB1 KCNE4 KCNJ8 KCNMB1 KCTD12 KDELR1 KDM6B KGD4 KHDRBS3 KIAA0040 KLC1 KLF2 KLF3 KLF4 KLF6 KLF9 KLHDC2 KLHDC3 KLHDC8B KLHL23 KLHL36 KLHL42 KLRB1 KLRD1 KLRG1 KNOP1 KPNA2 KRAS KTN1 LAMA4 LAMB2 LAMC1 LAMP1 LAMTOR5 LAP3 LAPTM4A LAPTM5 LBH LCK LCP1 LCP2 LDB3 LDHB LEPROT LEPROTL1 LGALS1 LGALS3 LGALS3BP LGALS9 LGALSL LGI4 LGMN LHFPL6 LIMA1 LIMD2 LIPA LITAF LIX1L LMNA LMOD1 LNPEP LONP2 LPAR6 LPL LPP LRP10 LRPAP1 LRRC17 LRRC32 LRRFIP1 LSM8 LSP1 LST1 LTB LTBP4 LUC7L3 LUM LY6E LY96 LYAR LYN LYST LYVE1 LYZ MAF MAF1 MAFB MAGED2 MAGEF1 MAGEH1 MAML2 MANBAL MAP1A MAP1B MAP1LC3A MAP2K3 MAP3K11 MAP3K13 MAP3K20 MAP3K7CL MAP3K8 MAP4K4 MAP7D3 MAP9 MAPK1 MAPRE2 MARCKS MARCKSL1 MB MBNL1 MBNL2 MBP MCAM MCFD2 MCL1 MCUB MDH1 MDH2 MDK MEA1 MED4 MEF2C MEF2D MEIS2 MEOX2 MFGE8 MFSD1 MGAT1 MGAT4A MGLL MGP MGST2 MGST3 MICOS10 MICOS13 MICU3 MIDN MIF MIMS2 MINDY2 MIS18BP1 MLF2 MLH3 MNDA MOB1A MOCS1 MORF4L1 MORF4L2 MPDZ MPG MPRIP MRC1 MRFAP1 MRGPRF MRPL2 MRPL20 MRPL21 MRPL24 MRPL27 MRPL28 MRPL32 MRPL33 MRPL40 MRPL43 MRPL55 MRPS18B MRPS25 MRPS26 MRPS7 MS4A4A MS4A6A MS4A7 MSC MSN MSRB2 MSRB3 MT-ATP6 MT-CO1 MT-CO2 MT-CO3 MT-CYB MT-ND1 MT-ND2 MT-ND3 MT-ND4 MT-ND4L MT-ND5 MT-ND6 MT1A MT1E MT1M MT1X MT2A MTFR1L MTHFD2 MTPN MTSS1 MTUS1 MXI1 MXRA7 MYADM MYC MYCBP2 MYH11 MYH9 MYL12A MYL2 MYL3 MYL6 MYL6B MYL9 MYLIP MYLK MYO1B MYO1C MYO1F MYO1G MYOCD NAB1 NABP1 NAMPT NANS NARS1 NAXE NBEAL1 NBL1 NCBP2AS2 NCK1 NCK2 NCKAP1 NCKAP1L NCOA3 NCOR2 NDFIP1 NDN NDRG1 NDRG2 NDUFA1 NDUFA10 NDUFA11 NDUFA12 NDUFA13 NDUFA5 NDUFA6 NDUFA7 NDUFA8 NDUFA9 NDUFAB1 NDUFAF3 NDUFAF4 NDUFB1 NDUFB10 NDUFB2 NDUFB4 NDUFB5 NDUFB6 NDUFB7 NDUFB8 NDUFB9 NDUFC1 NDUFC2 NDUFS1 NDUFS2 NDUFS3 NDUFS4 NDUFS5 NDUFS6 NDUFS7 NDUFS8 NDUFV1 NDUFV2 NDUFV3 NECAP2 NEDD9 NENF NES NET1 NEURL1B NEXN NF1 NFASC NFE2L1 NFE2L2 NFIA NFIB NFKBIA NFKBID NFKBIZ NFU1 NGF NHERF1 NHERF2 NIBAN1 NICOL1 NID1 NINJ1 NIPSNAP2 NIPSNAP3A NIT2 NKG7 NKTR NMD3 NME3 NME4 NMI NNMT NOL7 NOP10 NOP53 NOTCH3 NOTCH4 NPC2 NPDC1 NPTN NQO2 NR1H2 NR2F2 NR4A1 NR4A2 NREP NRGN NRIP2 NRP1 NT5C NT5C3B NT5DC2 NTN4 NTRK2 NTRK3 NUCKS1 NUDC NUDT4 NUFIP2 NUPR1 NUTF2 OAF OAT OAZ1 OAZ2 OCIAD1 OCIAD2 ODF2L OFD1 OGFRL1 OLFML1 OPA3 OPTN OR51E1 ORAI1 OSBPL1A OSBPL9 OSTF1 P2RY14 PABIR1 PABPC1 PACSIN2 PACSIN3 PAIP1 PAK2 PALLD PALMD PARK7 PARP14 PARP8 PARVA PAWR PAXX PBX1 PCDH17 PCDH9 PCNP PCYOX1 PDCD4 PDCD5 PDCL3 PDE1A PDE3A PDE4B PDE4C PDE5A PDE8A PDGFA PDGFRB PDHA1 PDHB PDK4 PDLIM3 PDLIM7 PEAR1 PEBP1 PECAM1 PELO PFDN5 PFKM PFN1 PFN2 PGAM1 PGF PGM5 PGRMC1 PHACTR1 PHB2 PHLDA1 PHLDA2 PHLDB1 PHLDB2 PHPT1 PIK3IP1 PIK3R1 PIM1 PIM3 PIN1 PIP4K2A PIP4P2 PIP5K1B PJA2 PKIG PKM PLA2G2A PLA2G5 PLAAT4 PLAC8 PLAC9 PLAUR PLCB4 PLCE1 PLCL1 PLEK PLEKHG3 PLIN2 PLK3 PLN PLOD1 PLS3 PLSCR1 PLTP PLXDC1 PLXDC2 PMAIP1 PMEPA1 PMM1 PNISR PNKD PNMA1 POLD2 POLR2F POLR2I POLR3GL PON2 POR PPA1 PPIC PPP1CA PPP1CB PPP1CC PPP1R12A PPP1R12B PPP1R12C PPP1R14A PPP1R15A PPP1R18 PPP2CB PPP2R1A PPP2R5C PPP3CA PRCP PRDM1 PRDX1 PRDX2 PRDX3 PRDX4 PREX1 PRF1 PRKACB PRKAR1A PRKCB PRKCH PRKG1 PRKRA PRMT1 PRMT2 PRNP PROCR PRPF38B PRR13 PRRC2C PRRX1 PRXL2A PSAP PSIP1 PSMB1 PSMB10 PSMB5 PSMB6 PSMB8 PSMB9 PSMC1 PSMC2 PSMC3 PSMC5 PSMC6 PSMD2 PSMD3 PSMD4 PSMD8 PSME1 PSME2 PSMF1 PTBP3 PTEN PTGDR2 PTGER2 PTGER4 PTGES2 PTGR1 PTH1R PTK2 PTMS PTN PTOV1 PTP4A2 PTP4A3 PTPN2 PTPN4 PTPN6 PTPN7 PTPN9 PTPRA PTPRC PTPRE PTPRG PTPRK PXN PYCARD PYHIN1 PYURF RAB11A RAB11B RAB11FIP1 RAB1A RAB27A RAB29 RAB2A RAB34 RAB6B RAB8B RABAC1 RABGAP1 RABGAP1L RAC2 RACK1 RAD23A RAMP2 RAMP3 RANBP1 RAP1B RAP2B RAPGEF5 RAPH1 RARRES2 RASA2 RASAL2 RASD1 RASGRP2 RASL11A RASL12 RASSF5 RBBP7 RBFOX2 RBL2 RBM3 RBM42 RBM8A RBMS1 RBMS3 RBP7 RBPMS RBPMS2 RCAN2 RCN2 RDH11 REEP3 REEP5 REL REM1 RERG RERGL RESF1 REV3L RGCC RGMA RGS1 RGS10 RGS16 RGS19 RGS2 RGS5 RHOB RHOBTB3 RHOC RHOF RHOG RHOH RHOQ RILPL2 RIN2 RIPOR2 RIPOR3 RNASE1 RNASE6 RNASEH2C RNASET2 RND3 RNF125 RNF130 RNF149 RNF152 RNF166 RNF180 RNF19A RNF213 RNF5 RNH1 RO60 ROCK1 ROCK2 ROMO1 RORA RPL10 RPL10A RPL11 RPL12 RPL13 RPL13A RPL14 RPL15 RPL17 RPL18 RPL18A RPL19 RPL21 RPL22 RPL22L1 RPL23 RPL23A RPL24 RPL26 RPL27 RPL27A RPL28 RPL29 RPL3 RPL30 RPL31 RPL32 RPL34 RPL35 RPL35A RPL36 RPL36A RPL36AL RPL37 RPL38 RPL39 RPL4 RPL41 RPL6 RPL7 RPL7A RPL8 RPL9 RPLP0 RPLP1 RPLP2 RPS10 RPS11 RPS12 RPS13 RPS14 RPS15 RPS15A RPS16 RPS17 RPS18 RPS19 RPS2 RPS20 RPS21 RPS23 RPS24 RPS25 RPS27 RPS27A RPS27L RPS28 RPS29 RPS3 RPS3A RPS4X RPS4Y1 RPS5 RPS6 RPS6KA3 RPS8 RPS9 RPSA RRAD RRAGA RRAS RSRP1 RSU1 RTL8A RTL8C RTN2 RUFY3 RUNX1T1 RUNX3 RWDD1 S100A1 S100A10 S100A11 S100A13 S100A16 S100A4 S100A6 S100A8 S100A9 S1PR1 S1PR3 SAMD3 SAMD9 SAMD9L SAMHD1 SAMSN1 SARAF SASH1 SAT1 SAT2 SBDS SCAMP2 SCN3A SCN4B SCN7A SCOC SCP2 SCPEP1 SCYL1 SDC2 SDCBP SDF2L1 SDHA SDHB SDHC SDHD SEC11A SEC14L1 SEC63 SELENBP1 SELENOM SELENOP SELENOS SELENOW SELPLG SEM1 SEMA5A SEPTIN1 SEPTIN10 SEPTIN11 SEPTIN4 SEPTIN6 SEPTIN7 SERF2 SERINC3 SERP1 SERPINA1 SERPINB1 SERPINB6 SERPINB9 SERPINF1 SERPING1 SERPINH1 SERPINI1 SF3B6 SGCA SGCB SGCE SGK1 SH2D1A SH3BGRL SH3BGRL3 SH3BP5 SH3PXD2A SH3RF1 SHISA5 SHKBP1 SHPRH SIAH2 SIGIRR SIVA1 SKAP1 SKAP2 SKIL SKP1 SLA SLC12A2 SLC20A1 SLC25A11 SLC25A3 SLC25A36 SLC25A4 SLC25A5 SLC25A6 SLC29A1 SLC2A4 SLC38A1 SLC38A11 SLC38A2 SLC39A1 SLC39A6 SLC3A2 SLC40A1 SLC43A3 SLC8A1 SLCO3A1 SLFN5 SLIRP SLIT3 SLMAP SMAD5 SMAP2 SMARCA1 SMARCA2 SMARCB1 SMARCD3 SMARCE1 SMC6 SMCHD1 SMIM10 SMIM12 SMIM26 SMIM3 SMIM7 SMOC2 SMTN SMYD4 SNAI2 SNCG SNRK SNX3 SNX6 SOCS1 SOCS2 SOCS3 SOD1 SOD2 SOD3 SON SORBS2 SORBS3 SORT1 SOX4 SP100 SP110 SPAG7 SPARC SPARCL1 SPART SPATS2L SPCS1 SPCS2 SPCS3 SPECC1 SPI1 SPN SPOCK2 SPON2 SPRED1 SPRY1 SPRY2 SPTAN1 SPTBN1 SQOR SRGN SRI SRP14 SRP9 SRRM2 SRSF1 SRSF3 SRSF7 SS18L2 SSB SSBP2 SSPN SSR4 SSTR2 ST3GAL1 ST6GALNAC6 STAT1 STEAP4 STK10 STK17A STK17B STK3 STK4 STMN1 STMP1 STOML2 STUB1 STXBP2 SUB1 SUCLA2 SUCLG1 SUMO2 SUN2 SVBP SVIL SYAP1 SYDE1 SYNE1 SYNE2 SYNGR1 SYNM SYNPO2 SYNRG SYPL1 SYTL2 SYTL3 TACC1 TAF1D TAGAP TAGLN TAGLN2 TANK TAOK3 TAP1 TAPBP TBC1D1 TBC1D10C TBX2 TCAF1 TCEA2 TCEAL1 TCEAL4 TCEAL7 TCEAL8 TCEAL9 TCF15 TCF21 TCF4 TCF7L2 TCIM TCOF1 TEAD2 TECR TES TESC TFPI TGFB1 TGFB1I1 TGFB3 TGFBI TGFBR2 TGIF1 TGM2 TGOLN2 THBD THBS1 THBS4 THOC2 THRA TIMM44 TIMMDC1 TIMP3 TINAGL1 TJP1 TLE1 TLE5 TLN1 TM4SF1 TMA7 TMED2 TMED4 TMEM109 TMEM120A TMEM123 TMEM128 TMEM141 TMEM14A TMEM14C TMEM160 TMEM165 TMEM167A TMEM170A TMEM176A TMEM176B TMEM184B TMEM204 TMEM205 TMEM230 TMEM242 TMEM243 TMEM256 TMEM273 TMEM38B TMEM47 TMEM50A TMEM50B TMEM51 TMEM59 TMEM74B TMEM88 TMEM9 TMEM9B TMOD3 TMPO TMSB10 TMSB4X TMT1A TMX2 TNFAIP2 TNFAIP3 TNFAIP8 TNFRSF14 TNFRSF1B TNFSF10 TNFSF12 TNFSF13B TNNC1 TNNI3 TNNT2 TNS1 TNS2 TOB1 TOB2 TPI1 TPM1 TPM2 TPM3 TPP1 TPPP3 TPST2 TPT1 TRAF3IP3 TRAK1 TRIB2 TRIM22 TRIM38 TRIP10 TRIP6 TSC22D1 TSC22D3 TSEN34 TSHZ2 TSPAN14 TSPAN3 TSPAN31 TSPO TSTD1 TTLL7 TUBA1A TUBA1B TUBA4A TUFM TUT7 TWSG1 TXNIP TXNL1 TYMP TYROBP UACA UAP1 UBA2 UBA52 UBALD2 UBB UBE2D3 UBE2E1 UBE2E2 UBE2L6 UBE2N UBE2V2 UCP2 UFSP2 UHMK1 UNC45A UNC50 UPP1 UQCR10 UQCR11 UQCRC1 UQCRC2 UQCRFS1 UQCRH UQCRQ UROD USP11 USP15 USP3 USP36 USP47 USP53 UTRN UXT VAMP2 VAMP5 VAMP8 VASN VCAN VCL VDAC2 VDAC3 VEGFA VEZF1 VKORC1 VMA21 VPS13D VPS28 VPS37B VSIG4 VSIR VSTM4 VWF WARS1 WAS WASL WBP4 WDFY2 WDR13 WFDC1 WIPF1 WLS WNK1 WSB1 WTIP XAF1 XBP1 XRCC6 XRRA1 YBX3 YIF1A YIPF6 YPEL2 YWHAQ ZBED11 ZBTB10 ZBTB16 ZBTB20 ZBTB38 ZC2HC1A ZC3HAV1 ZEB1 ZFHX3 ZFP36 ZFP36L2 ZFTRAF1 ZFYVE21 ZHX1 ZNF22 ZNF24 ZNF302 ZNF331 ZNF37A ZNF385D ZNF397 ZNF428 ZNF503 ZNF511 ZNF580 ZNF638 ZNF703 ZNF704 ZNG1A ZRANB2 ZSCAN18 ZYX
Column: 12967_2023_4224_MOESM1_ESM.xlsx-Table_S7-Table_S7_Differential_Gene_Expression_in_Zhou_Cells_Relative_to_Other_Cells

Paper: PMC10231857
